Source: Rummagene, which extracts columns of genes from supplementary tables. Genes are given as human symbols even where the study used another organism, and not in the table's order.

Genes (18): PTPN2, TBX5, TNFAIP3, IL10, IRF8, IL17A, FOXP3, SOCS3, TIMP3, IRF9, PDCD4, INPP5D, STK40, TLR4, IL6, STAT3, IRF4, TLR7
Column: fimmu-10-00015.nxml--Target
Caption: and murine models were selected to be discussed in paragraph 4 and summarized in **Table 1**  miRNAs involved in cytokine modulation in autoimmune diseasesTLR7TBX5TAB3, TAB2, IKK-αSOCS1; SHIP-1SOCS3TNFAIP3TIMP3N.A.STK40PTPN2N.AIL-6TLR4Cyr61SHIP-1NF-κB repressors and SOCSTIMP-3IL-17ARORgt, STAT3IRF4FOXP3IRF8Ets-1IL-10IRF5, STAT1IRF9STAT3IGF-1RPDCD4

Paper: PMC6361839
